Source: Rummagene, which extracts columns of genes from supplementary tables. Genes are given as human symbols even where the study used another organism, and not in the table's order.

Genes (5): C3 C4A C5 C6 C7
Column: 13018_2021_Article_2673.nxml--Level
Caption: the early and late postmenopausal group and statistical differences were observed (< 0.001) (Table **4**)  HU valuesC3C4C5C6C7

Paper: PMC8377952
